Source: Rummagene, which extracts columns of genes from supplementary tables. Genes are given as human symbols even where the study used another organism, and not in the table's order.

Genes (11): CHM PDE6A ABCA4 SOD2 NR2C2 CRYBB1 PPT1 PROM1 COL5A2 HPS1 PITPNA
Column: mv-v22-1387.nxml--Gene
Caption: the list of differentially expressed genes are those with known associations with eye diseases (**Table 2**)  Differentially expressed genes from serum starvation of ARPE-19 cells with known associations to eye disease with OMIM identificationsABCA4CHMCOL5A2CRYBB1HPS1NR2C2PDE6APITPNAPPT1PROM1SOD2

Paper: PMC5166821
